Paper: PMC8290158
Source: Rummagene, which extracts columns of genes from supplementary tables. Genes are given as human symbols even where the study used another organism, and not in the table's order.

Column: fonc-11-664290.nxml--Target_Gene
Caption: the circRNA mechanisms summarized above, circRNAs may also function via other distinct mechanisms ( **Table 2**)  The circRNAs regulate lung cancer proliferation, migration and invasion via other mechanisms–fibronectin 1FOXK1BDNFPPDPF and MACC1NOVA2ROCK1,CDKN1B, and AKT3Gal-1THBS2GLUT-1KISS1TMEM14AGAGE1TCTN1 and GAGE1cyclin D1CUL4BErbB3CCND2 and TIAM1ROCK1RAB14RAB3DLARP1ZBTB7AEVT1GNB1Notch1CXCL3FSCN1 and S6K1ERGNACC1CDK1CDK4E2F7IGF-1PD-L1HIF1-αSOX5TCF21LIFRBRCA2SMAD7(159)FBXW7CDH4QKI-5
Genes (29): BDNF, BRCA2, CD274, CDH4, CDK1, CDK4, CUL4B, CXCL3, E2F7, ERG, FBXW7, FOXK1, GAGE1, GNB1, KISS1, LARP1, LIFR, NACC1, NOVA2, RAB14, RAB3D, ROCK1, SLC2A1, SMAD7, SOX5, TCF21, THBS2, TMEM14A, ZBTB7A
